Gene lists read by software from the paper's tables and supplementary files (Rummagene). Names were converted to human gene symbols, whatever the organism studied; row order is not kept.

Genes (5): DNMT3A, DNMT3L, KDM6A, RBBP7, SETD2
Column: 13072_2025_Article_583.nxml-Table_1-Antibody

Paper: PMC11971813
